Paper: PMC11312925
Gene lists read by software from the paper's tables and supplementary files (Rummagene). Names were converted to human gene symbols, whatever the organism studied; row order is not kept.

Column: 13073_2024_Article_1369.nxml-Table_1-Mapped_gene; 13073_2024_1369_MOESM1_ESM.xlsx-Table_S15-Unnamed_13
Genes (10): ABCF2, B4GALT1, C1GALT1, ELL2, GALNT12, MGAT3, SMARCB1, ST3GAL1, ST6GAL1, TMEM121

Column: 13073_2024_1369_MOESM1_ESM.xlsx-Table_S18-Unnamed_1
Genes (7): B4GALT1, FUT8, IKZF1, MGAT3, SMARCB1, ST6GAL1, TMEM121

Column: 13073_2024_1369_MOESM1_ESM.xlsx-Table_S19-Unnamed_3
Genes (19): ABCF2, B4GALT1, DAGLB, ELL2, FUT6, FUT8, HIVEP2, IKZF1, MGAT3, MGME1, ODF1, RFXANK, RUNX1, RUNX3, SPINK4, ST6GAL1, TBX21, TMEM121, TXLNB
